Paper: PMC7810383 (part 9 of 10)
Gene lists read by software from the paper's tables and supplementary files (Rummagene). Names were converted to human gene symbols, whatever the organism studied; row order is not kept.

Column: abc8590_Table_S7.xlsx-SLTM-Unnamed_1
Caption: Table S7
Genes (1264): AATF, ABCB6, ABCB7, ABCC1, ABCD3, ABCF1, ABCF2, ABCG2, ABLIM1, ACACA, ACACB, ACIN1, ACTB, ACTG1, ACTL6A, ACTN1, ACTN4, ACTR2, ACTR3, ADAR, ADARB2, ADD1, ADD3, AFAP1, AFG3L2, AGO2, AGPAT2, AHCTF1, AHNAK, AHR, AIFM1, AIMP1, AIMP2, AKAP17A, AKAP8, AKAP8L, ALDH3A2, ALDOA, ALG1, ALG8, ALYREF, ANKHD1, ANKRD17, ANTXR1, AP2A1, AP2A2, AP2B1, AP2M1, AP2S1, APOBEC3B, APOBEC3C, ARCN1, ARF4, ARHGEF2, ARL1, ARPC1B, ARPC2, ARPC3, ARPC5, ARPC5L, ASCC1, ASCC2, ASCC3, ASPH, ASS1, ATAD1, ATAD3A, ATP1A1, ATP2A2, ATP2C1, ATP5F1A, ATP5F1B, ATP5F1C, ATP5MG, ATP5PB, ATP5PD, ATP5PF, ATP5PO, ATP6AP1, ATP6AP2, ATP6V0A1, ATP6V0A2, ATP6V0D1, ATP6V1A, ATP6V1B2, ATXN10, ATXN2, ATXN2L, AUP1, B4GALT1, BAG1, BAG2, BAG3, BANF1, BASP1, BAZ1B, BAZ2A, BCAS2, BCCIP, BCLAF1, BIRC2, BIRC3, BIRC6, BLM, BMP2K, BMS1, BOLA2, BOP1, BRD9, BRIX1, BSG, BST2, BTF3, BYSL, BZW1, C11orf98, C12orf43, C19orf47, C1QBP, C1orf35, C4BPA, C9orf85, CAD, CALU, CANX, CAPRIN1, CAPZA1, CAPZA2, CAPZB, CASP7, CAV1, CAV2, CAVIN1, CAVIN3, CBX3, CBX5, CBX8, CCDC124, CCDC137, CCDC47, CCDC59, CCDC86, CCNL1, CCNT1, CCT2, CCT3, CCT4, CCT5, CCT6A, CCT7, CCT8, CD109, CD44, CD55, CD58, CD59, CDA, CDC42, CDC42EP1, CDC5L, CDC73, CDK13, CDK9, CDKAL1, CEBPZ, CENPV, CEPT1, CERS2, CFL1, CFL2, CHCHD3, CHD1, CHD3, CHD4, CHLSN, CHTOP, CISD1, CKAP4, CLIC1, CLINT1, CLK1, CLK3, CLK4, CLPTM1L, CLPX, CLTA, CLTB, CLTC, CLU, CMAS, CNN2, CNP, COIL, COPA, COPB1, COPB2, COPE, CORO1B, CORO1C, CORO2A, COX20, COX4I1, COX5A, COX5B, COX6B1, COX7A2, CPM, CPS1, CPT1A, CRKL, CRTC3, CSE1L, CSNK1A1, CSNK1G3, CSTB, CTAG2, CTCF, CTNNA1, CTPS1, CTR9, CTSA, CTSB, CTSC, CTTN, CYB5R3, CYC1, CZIB, DAB2, DAD1, DBN1, DCAF7, DCTN2, DDB1, DDOST, DDX1, DDX10, DDX17, DDX18, DDX20, DDX21, DDX23, DDX24, DDX27, DDX28, DDX31, DDX5, DDX50, DDX54, DDX55, DDX56, DDX6, DECR1, DHCR24, DHCR7, DHX15, DHX29, DHX30, DHX36, DHX57, DHX9, DIAPH1, DIMT1, DKC1, DLG5, DLST, DNAJA1, DNAJA2, DNAJA3, DNAJB11, DNAJB12, DNAJB6, DNAJC10, DNAJC21, DNAJC9, DNASE1L1, DROSHA, DSG2, DSP, DST, DSTN, DUSP11, DUSP12, DUT, DYNC1H1, DYNLL1, DYNLL2, EBNA1BP2, ECH1, EDF1, EEF1B2, EEF1D, EEF1G, EEF2, EFEMP1, EFR3A, EFTUD2, EI24, EIF2B1, EIF2B3, EIF3A, EIF3B, EIF3D, EIF3E, EIF3F, EIF3G, EIF3H, EIF3I, EIF3J, EIF3K, EIF3L, EIF3M, EIF4A1, EIF4A2, EIF4A3, EIF4E, EIF4E2, EIF4ENIF1, EIF4G1, EIF4G2, EIF6, ELAVL1, ELFN1, ELOB, ELOC, ELOVL1, ELOVL5, EMD, ENO1, EPB41L4B, EPPK1, EPRS1, EPS15, ERBIN, ERGIC1, ERH, ERLIN1, ERLIN2, ESYT2, EVPL, EWSR1, EXOSC10, EXOSC2, EZR, FADS1, FADS3, FAF2, FAM120A, FAR1, FARSA, FASN, FAU, FBL, FBRSL1, FBXL6, FCF1, FCHO2, FHL2, FHL3, FLII, FLNA, FLNB, FLOT1, FLOT2, FLVCR1, FLYWCH2, FMNL2, FMR1, FNDC3A, FNDC3B, FOLR1, FSTL3, FTSJ3, FUBP3, FUS, FXR1, FXR2, FYN, G3BP1, G3BP2, GALNT2, GAN, GAPDH, GAR1, GART, GCN1, GEMIN4, GIGYF2, GLB1, GLYR1, GNA11, GNAI1, GNAI2, GNAI3, GNAO1, GNAS, GNB1, GNB2, GNB4, GNG12, GNL2, GNL3, GPAA1, GPATCH4, GPATCH8, GPRC5A, GPX8, GRTP1, GRWD1, GSPT1, GSTM3, GTPBP4, H1-10, H1-5, H2AC21, H3-7, H3C1, H3C15, H4C1, HACD2, HACD3, HAX1, HCK, HDAC2, HDGF, HDLBP, HEATR1, HEATR3, HELZ, HERC5, HIP1, HIPK1, HLTF, HM13, HMG20A, HNRNPA0, HNRNPA2B1, HNRNPA3, HNRNPAB, HNRNPC, HNRNPD, HNRNPDL, HNRNPF, HNRNPH1, HNRNPH2, HNRNPH3, HNRNPK, HNRNPL, HNRNPM, HNRNPR, HNRNPU, HNRNPUL1, HP1BP3, HS2ST1, HSD17B10, HSP90AA1, HSP90AB1, HSP90B1, HSPA5, HSPA8, HSPA9, HSPB1, HSPB8, HSPD1, HSPH1, IARS1, IBTK, ICAM1, ICMT, IFRD1, IFRD2, IGF2BP1, IGF2BP3, IGF2R, IGHMBP2, IK, ILF2, ILF3, IMMT, IMP3, IMP4, INF2, IPO5, IQGAP1, ISG20L2, ISOC2, ITGB1, ITPR1, ITPR2, ITPR3, ITPRID2, IWS1, JUP, KARS1, KCTD10, KGD4, KHDRBS1, KIDINS220, KIF2C, KNOP1, KPNA2, KPNA3, KPNA4, KPNB1, KPRP, KRAS, KRI1, KRR1, KRT18, KRT2, KTN1, LACTB, LAMTOR1, LAMTOR2, LAMTOR3, LAMTOR5, LARP1, LARP4, LARP4B, LARP7, LARS1, LAS1L, LDHA, LDHB, LEMD2, LEO1, LGALS1, LGALS3, LGALS3BP, LIMA1, LIMCH1, LLPH, LMAN1, LMNA, LMNB1, LMNB2, LMO7, LPCAT1, LRRC59, LRRFIP1, LRRFIP2, LSG1, LSM12, LSM14A, LSM14B, LTBR, LTV1, LUC7L, LUC7L2, LUC7L3, LUZP1, LYAR, LYN, MACROH2A1, MAD2L1, MAGEA1, MAGOHB, MAGT1, MAP3K20, MAP4, MAP7, MAP7D1, MAP7D3, MARCKS, MARCKSL1, MASTL, MATR3, MBOAT7, MCCC1, MCCC2, MCU, MELTF, MEPCE, MGST1, MGST3, MICA, MICAL3, MIF, MISP, MKI67, MLEC, MLF2, MOGS, MON2, MOV10, MPDU1, MPHOSPH10, MPRIP, MRPL11, MRPL22, MRPL47, MRPS22, MRPS27, MRPS34, MRTO4, MSH6, MSI2, MSN, MT-CO2, MTDH, MTREX, MTX2, MVP, MYADM, MYBBP1A, MYH10, MYH14, MYH9, MYL12B, MYL6, MYL6B, MYO18A, MYO19, MYO1B, MYO1C, MYO1E, MYO5A, MYO5B, MYO5C, MYO6, MYOF, MYPN, NAA40, NACA, NAP1L1, NAP1L4, NAT10, NCBP1, NCBP2, NCBP3, NCLN, NCOA5, NDC1, NDUFA13, NDUFA8, NDUFA9, NDUFB5, NDUFS2, NDUFS3, NDUFS7, NEGR1, NES, NEXN, NFX1, NHP2, NIFK, NIP7, NKRF, NLE1, NMD3, NME1, NMNAT1, NOB1, NOC3L, NOL12, NOL6, NOL7, NOL9, NOLC1, NONO, NOP10, NOP16, NOP2, NOP53, NOP56, NOP58, NPM1, NPM3, NSA2, NSD2, NSUN2, NT5E, NUCLEOLIN, NUDT21, NUFIP2, NUMA1, NUP153, NUP155, NUP205, NUP210, NUP214, NUP42, NUP62, NUP88, NUP93, NUP98, NUSAP1, NVL, OGDH, OSTC, OTULINL, OXA1L, P4HA1, P4HB, PA2G4, PABPC4, PACSIN3, PAF1, PAICS, PAK1IP1, PALM2AKAP2, PARP1, PARP2, PC, PCBP1, PCBP2, PCCA, PCCB, PCM1, PCMT1, PDCD11, PDCD4, PDCD6, PDE3A, PDIA3, PDIA6, PEG10, PELP1, PES1, PFKL, PFKM, PFKP, PGAM5, PGK1, PGRMC1, PHB1, PHB2, PHF14, PHGDH, PI4KA, PICALM, PIEZO1, PIGG, PIGN, PIGS, PIGT, PIGU, PIK3C2A, PKM, PKP2, PKP3, PLAUR, PLEC, PLEKHG3, PLIN4, PLRG1, PLS1, PLS3, PNN, PNO1, POLDIP3, POLR2A, POLR2B, POLR2C, POLR2G, POLR2I, POLR2K, POLR2L, POLRMT, PON2, POP1, POR, PPHLN1, PPIA, PPIB, PPIH, PPP1CB, PPP1R10, PPP1R12A, PPP1R13L, PPP1R9A, PPP1R9B, PPP2R1A, PPT1, PRDX1, PRDX6, PRKAR2A, PRKDC, PRKRA, PRMT1, PRMT5, PRNP, PRP4K, PRPF19, PRPF3, PRPF38A, PRPF39, PRPF4, PRPF6, PRPF8, PRRC2A, PRRC2B, PRRC2C, PRSS21, PRSS56, PSMA4, PSMA5, PSMA6, PSMB1, PSMB2, PSMC5, PSMD2, PSME2, PTBP1, PTDSS1, PTGES3, PTRH2, PUF60, PUM1, PUM2, PUM3, PWP1, PWP2, PYCR1, QPCTL, QSER1, RAB1A, RAB2A, RAB35, RAB7A, RABL3, RAC1, RACGAP1, RACK1, RAE1, RAI14, RALA, RALY, RAN, RANBP2, RANBP9, RANGAP1, RAP1A, RAP1B, RAP2C, RARS1, RAVER1, RBBP4, RBBP7, RBM14, RBM19, RBM28, RBM34, RBM39, RBM8A, RBMS1, RBMX, RBMX2, RBMXL1, RCC2, RCE1, RCN1, RCN2, RECK, REXO4, RFC1, RFC2, RFC3, RFC4, RFC5, RFT1, RHOF, RICTOR, RIOK1, RIOK2, RIOX1, RMDN3, RNF2, RNPS1, RP2, RPF2, RPL10, RPL10A, RPL11, RPL12, RPL13, RPL14, RPL15, RPL18, RPL18A, RPL19, RPL21, RPL22, RPL22L1, RPL23, RPL23A, RPL24, RPL26, RPL26L1, RPL27, RPL27A, RPL28, RPL29, RPL3, RPL30, RPL31, RPL32, RPL34, RPL35, RPL35A, RPL36, RPL36AL, RPL37, RPL37A, RPL38, RPL3L, RPL4, RPL5, RPL6, RPL7, RPL7A, RPL7L1, RPL8, RPL9, RPLP1, RPLP2, RPN1, RPN2, RPP30, RPRD2, RPS11, RPS12, RPS13, RPS14, RPS15, RPS15A, RPS16, RPS17, RPS18, RPS19, RPS2, RPS20, RPS21, RPS23, RPS24, RPS25, RPS27, RPS27A, RPS27L, RPS28, RPS29, RPS3, RPS3A, RPS4X, RPS5, RPS6, RPS7, RPS8, RPS9, RPSA, RRAS2, RRBP1, RRM1, RRP12, RRP15, RRP1B, RRP7A, RRP8, RRS1, RSF1, RSL1D1, RSL24D1, RTCB, RTRAF, RUVBL1, RUVBL2, S100A10, SACK1B, SACK1H, SAFB, SAFB2, SAMM50, SAP18, SAP30BP, SART1, SCAF1, SCAF11, SCAMP2, SCAMP3, SCD, SDAD1, SDF4, SDHA, SEC13, SEC16A, SEC22B, SEC61A1, SEC61B, SEC61G, SEC63, SERBP1, SERPINB1, SERPINB6, SERPINH1, SF3A1, SF3A2, SF3A3, SF3B1, SF3B2, SF3B3, SF3B4, SFPQ, SFXN1, SKA1, SKIC2, SKIC3, SKIC8, SKP1, SLC16A1, SLC16A3, SLC1A3, SLC1A5, SLC25A11, SLC25A13, SLC25A17, SLC25A19, SLC25A22, SLC25A3, SLC25A4, SLC25A5, SLC25A6, SLC2A1, SLC35E1, SLC38A1, SLC38A5, SLC39A10, SLC39A14, SLC39A3, SLC3A2, SLC43A3, SLC4A2, SLC67A1, SLC7A1, SLC7A5, SLTM, SLX9, SMARCA5, SMU1, SND1, SNIP1, SNRNP200, SNRNP40, SNRNP70, SNRPA1, SNRPC, SNRPD1, SNRPD2, SNRPD3, SNRPE, SNRPF, SNU13, SOAT1, SON, SPATS2, SPATS2L, SPCS2, SPECC1, SPOUT1, SPTAN1, SPTBN1, SPTBN2, SPTLC1, SPTY2D1, SQSTM1, SRP14, SRP19, SRP54, SRP68, SRP72, SRPK1, SRPK2, SRPRA, SRPRB, SRRM1, SRRM2, SRRT, SRSF1, SRSF11, SRSF2, SRSF3, SRSF5, SRSF6, SRSF7, SRSF9, SSB, SSR1, SSR4, SSRP1, STAT3, STAU1, STAU2, STIP1, STOM, STOML2, STRAP, STT3A, STT3B, SUGP2, SUN2, SUPT16H, SUPT5H, SUPT6H, SURF2, SURF4, SURF6, SUZ12, SVIL, SYNCRIP, TAF15, TAP1, TAP2, TARBP2, TBL1XR1, TBL2, TBL3, TCF12, TCF20, TCOF1, TCP1, TECR, TELO2, TENT4B, TEX10, TFAM, TFB2M, TFRC, TGFBR1, THOC1, THOC2, THOC3, THRAP3, TIMM50, TM9SF1, TM9SF2, TM9SF3, TMA16, TMCO1, TMED10, TMED2, TMED9, TMEM126A, TMEM161A, TMEM165, TMEM263, TMEM33, TMEM70, TMEM87A, TMEM87B, TMOD1, TMOD3, TMPO, TMT1A, TNFAIP1, TNPO1, TNRC6A, TNRC6B, TOE1, TOMM20, TOMM22, TOP1, TOP2A, TOP2B, TOX4, TPM1, TPM2, TPM4, TPR, TRA2A, TRA2B, TRAM1, TRAPPC5, TRIM26, TRIM27, TRIM28, TRIM29, TRIP13, TRIP4, TRMT10C, TRMT112, TRMT1L, TSLIG3A, TSPO, TSR1, TTN, TUBA1B, TUBA1C, TUBA4A, TUBB, TUBB2B, TUBB3, TUBB4A, TUBB4B, TUBB6, TUFM, TWF1, TXN, TXNDC5, U2AF1, U2AF2, U2SURP, UACA, UBA1, UBAP2, UBAP2L, UBE2G2, UBR5, UBTF, UPF1, UQCRC2, USP10, USP36, UTP14A, UTP23, UTP3, VAPA, VAPB, VCP, VDAC1, VDAC2, VDAC3, VIM, WDR1, WDR12, WDR18, WDR3, WDR36, WDR77, WDR82, WLS, XIAP, XPO1, XPO5, XPOT, XPR1, XRCC5, XRCC6, XRN2, YBX1, YBX3, YES1, YIPF2, YIPF3, YLPM1, YTHDC1, YTHDC2, YTHDF1, YTHDF2, YWHAB, YWHAE, YWHAG, YWHAQ, YWHAZ, ZC3H18, ZC3H4, ZC3HAV1, ZCCHC17, ZCCHC3, ZFR, ZNF281, ZNF326, ZNF48, ZNF593, ZNF598, ZNF622, ZNF638

Column: abc8590_Table_S7.xlsx-DDX47-Unnamed_1
Caption: Table S7
Genes (1019): AATF, ABCD3, ABCF1, ABCF2, ABCG2, ACACA, ACACB, ACIN1, ACTB, ACTG1, ACTL6A, ACTN1, ACTN4, ACTR2, ACTR3, ADAR, ADARB2, AGO2, AHCTF1, AHNAK, AIFM1, AKAP17A, AKAP8, AKAP8L, ALYREF, ANKHD1, ANKRD17, AP2A1, AP2B1, AP2M1, AP2S1, APOBEC3C, ARF4, ARL1, ARPC1B, ARPC2, ARPC3, ASCC1, ASCC2, ASCC3, ASPH, ATP1A1, ATP2A2, ATP5F1A, ATP5F1B, ATP5F1C, ATP6AP1, ATP6V0A1, ATP6V0D1, ATXN2, ATXN2L, AUP1, B4GALT1, BAG1, BAG2, BAG3, BANF1, BASP1, BAZ1B, BAZ2A, BBX, BCAS2, BCCIP, BCLAF1, BLM, BMP2K, BMS1, BOP1, BRIX1, BSG, BST2, BTF3, BTF3L4, BYSL, C11orf98, C12orf43, C18orf21, C19orf47, C19orf53, C1QBP, C1orf35, CALU, CANX, CAPRIN1, CAPZA1, CAPZA2, CAPZB, CARD19, CAV1, CAV2, CAVIN1, CAVIN3, CBX3, CBX5, CBX8, CCDC124, CCDC137, CCDC47, CCDC59, CCDC86, CCNT1, CCT2, CCT3, CCT4, CCT5, CCT6A, CCT7, CCT8, CD109, CD44, CD55, CD58, CD59, CDC5L, CDC73, CDK9, CDKN2A, CEBPZ, CENPV, CEPT1, CERS2, CETN2, CFL1, CGAS, CHCHD3, CHCHD6, CHD1, CHD2, CHD3, CHERP, CHLSN, CHTOP, CISD1, CISD2, CLINT1, CLK3, CLPTM1L, CLTA, CLTB, CLTC, CMAS, COIL, COPA, COPB1, COPE, CORO1C, COX15, COX20, COX4I1, COX5A, COX6B1, COX7A2, COXFA4, CPM, CPS1, CPT1A, CRKL, CRTC3, CSE1L, CSTB, CTCF, CTR9, CTSB, CYB5R3, CYC1, DAB2, DBN1, DDB1, DDOST, DDX1, DDX10, DDX17, DDX18, DDX20, DDX21, DDX23, DDX24, DDX27, DDX28, DDX31, DDX47, DDX5, DDX50, DDX54, DDX55, DDX56, DDX6, DERL1, DHCR24, DHCR7, DHX15, DHX29, DHX30, DHX33, DHX36, DHX57, DHX9, DIMT1, DKC1, DLST, DNAJA1, DNAJA2, DNAJA3, DNAJB6, DNAJC10, DNAJC21, DNASE1L1, DPM1, DROSHA, DSG1, DSG2, DSP, DUSP12, EBNA1BP2, EBP, EDF1, EED, EEF1D, EEF1G, EEF2, EFTUD2, EIF2B1, EIF3A, EIF3B, EIF3D, EIF3E, EIF3F, EIF3G, EIF3H, EIF3I, EIF3J, EIF3K, EIF3L, EIF3M, EIF4A1, EIF4A2, EIF4A3, EIF4E, EIF4E2, EIF4G1, EIF4G2, EIF6, ELAVL1, ELOVL1, ELOVL5, EMD, ENDOD1, ENO1, EPB41L4B, EPPK1, EPRS1, ERGIC1, ERH, ERLIN1, ERLIN2, ESYT2, EWSR1, EXOSC10, EXOSC2, EXOSC3, EXTL2, EZH2, FADS3, FAM120A, FAR1, FARSA, FASN, FAU, FBL, FBXL6, FBXO11, FCF1, FHL2, FLII, FLNA, FLNB, FLOT1, FLOT2, FMR1, FNDC3A, FOCAD, FOLR1, FTSJ3, FUS, FXR1, FXR2, FYN, G3BP1, G3BP2, GALNT2, GAN, GANAB, GAPDH, GAR1, GART, GCN1, GIGYF2, GLB1, GLE1, GLYR1, GNAI1, GNAI2, GNAI3, GNAS, GNB1, GNB2, GNB4, GNG12, GNL2, GNL3, GOLT1B, GPATCH4, GPRC5A, GRWD1, GTF3C1, GTF3C2, GTF3C5, GTPBP4, H1-0, H1-10, H1-5, H2AC21, H3-7, H3C1, H3C15, H4C1, HACD3, HADHA, HDLBP, HEATR1, HEATR3, HELZ, HERC5, HLTF, HMG20A, HNRNPA0, HNRNPA2B1, HNRNPA3, HNRNPAB, HNRNPC, HNRNPD, HNRNPDL, HNRNPF, HNRNPH1, HNRNPH2, HNRNPH3, HNRNPK, HNRNPL, HNRNPM, HNRNPR, HNRNPU, HNRNPUL1, HP1BP3, HS2ST1, HSD17B10, HSP90AA1, HSP90AB1, HSP90B1, HSPA5, HSPA8, HSPA9, HSPB1, HSPB8, HSPD1, IARS1, IBTK, IFRD1, IFRD2, IGF2BP1, IGF2BP3, IGHMBP2, IK, ILF2, ILF3, IMMT, IMP3, IMP4, IMPDH2, INF2, IPO5, IQGAP1, ISG20L2, ITPR1, ITPR3, ITPRID2, JUP, KAT7, KGD4, KHDRBS1, KIDINS220, KNOP1, KPNA2, KPNA3, KPNB1, KPRP, KRI1, KRR1, KRT18, KRT2, LACTB, LAMTOR1, LAMTOR3, LAMTOR5, LARP1, LARP4, LARP4B, LARP7, LARS1, LAS1L, LDHA, LDHB, LEO1, LGALS1, LIMA1, LIMCH1, LLPH, LMAN1, LMNA, LMNB1, LMO7, LRRC59, LRRFIP1, LRRFIP2, LSG1, LSM12, LSM14A, LSM14B, LTV1, LUC7L, LUC7L2, LUZP1, LY6K, LYAR, LYN, MACROH2A1, MAD2L1BP, MAGEA1, MAGOHB, MAGT1, MAP3K20, MAP7, MATR3, MBOAT7, MCCC1, MCCC2, MCU, MEPCE, MGST3, MICA, MICAL3, MISP, MKI67, MLF2, MOGS, MOV10, MPDU1, MPHOSPH10, MPRIP, MRPL11, MRPL22, MRPL47, MRPS25, MRPS27, MRPS34, MRTO4, MSI2, MSN, MT-CO2, MTA2, MTDH, MTREX, MTX2, MYADM, MYBBP1A, MYH10, MYH14, MYH9, MYL12B, MYL6, MYL6B, MYO18A, MYO19, MYO1B, MYO1C, MYO1E, MYO5A, MYO5B, MYO5C, MYO6, NAA40, NACA, NAP1L1, NAP1L4, NAT10, NCBP1, NCBP2AS2, NCBP3, NCLN, NCOA5, NDUFA9, NEGR1, NEMF, NEXN, NHP2, NIFK, NIP7, NKRF, NLE1, NMD3, NMNAT1, NOB1, NOC2L, NOC3L, NOL10, NOL12, NOL6, NOL7, NOL9, NOLC1, NONO, NOP10, NOP16, NOP2, NOP53, NOP56, NOP58, NPM1, NPM3, NSA2, NSUN2, NT5E, NUCLEOLIN, NUFIP2, NUMA1, NUP153, NUP155, NUP188, NUP205, NUP214, NUP62, NUP88, NUP93, NUP98, NUSAP1, NVL, OGDH, OXA1L, P4HA1, P4HB, PA2G4, PABPC1, PABPC4, PACSIN3, PAF1, PAK1IP1, PARP1, PARP2, PBRM1, PC, PCBP1, PCBP2, PCMT1, PDCD11, PDCD4, PEG10, PELP1, PES1, PFKM, PFKP, PGAM5, PGK1, PGRMC1, PHB1, PHB2, PHF14, PHGDH, PHIP, PIK3C2A, PKM, PKP2, PKP3, PLEC, PLIN4, PLRG1, PLS3, PNN, PNO1, POLDIP3, POLR2A, POLR2B, POLR2C, POLR2E, POLR2H, POLR2L, POLRMT, PON2, POP1, PPHLN1, PPIA, PPIB, PPIH, PPP1CB, PPP1R10, PPP1R12A, PPP1R13L, PPP1R9B, PRDX1, PRKDC, PRKRA, PRMT1, PRMT5, PRP4K, PRPF19, PRPF3, PRPF31, PRPF38A, PRPF4, PRPF6, PRPF8, PRRC2A, PRRC2C, PRSS21, PRSS56, PSMA7, PSMB2, PSMC2, PSMD1, PTBP1, PTBP3, PTDSS1, PUF60, PUM1, PUM2, PUM3, PWP1, PWP2, QPCTL, RABL3, RACK1, RAE1, RAF1, RAI14, RALY, RAN, RANGAP1, RARS1, RAVER1, RBBP4, RBBP7, RBM10, RBM12B, RBM14, RBM19, RBM28, RBM34, RBM39, RBM42, RBM8A, RBMS2, RBMX, RBMX2, RBMXL1, RCE1, RCN1, RCN2, REXO4, RFC1, RFC2, RFC3, RFC4, RFC5, RHOF, RIOK1, RIOK2, RIOX1, RMDN3, RNPS1, RPF2, RPL10, RPL10A, RPL11, RPL12, RPL13, RPL13A, RPL14, RPL15, RPL18, RPL18A, RPL19, RPL21, RPL22, RPL22L1, RPL23, RPL23A, RPL24, RPL26, RPL26L1, RPL27, RPL27A, RPL28, RPL29, RPL3, RPL30, RPL31, RPL32, RPL34, RPL35, RPL35A, RPL36, RPL36AL, RPL37, RPL37A, RPL38, RPL3L, RPL4, RPL5, RPL6, RPL7, RPL7A, RPL7L1, RPL8, RPL9, RPLP1, RPLP2, RPN1, RPN2, RPP25, RPP30, RPP38, RPP40, RPRD1B, RPRD2, RPS11, RPS12, RPS13, RPS14, RPS15, RPS15A, RPS16, RPS17, RPS18, RPS19, RPS2, RPS20, RPS21, RPS23, RPS24, RPS25, RPS27, RPS27A, RPS27L, RPS28, RPS29, RPS3, RPS3A, RPS4X, RPS5, RPS6, RPS7, RPS8, RPS9, RPSA, RRAS2, RRBP1, RRP12, RRP15, RRP1B, RRP7A, RRP8, RRS1, RSBN1, RSL1D1, RSL24D1, RTCB, RTRAF, RUVBL1, RUVBL2, S100A10, SAFB, SAFB2, SAMM50, SAP18, SAP30BP, SCAF1, SCAF11, SCAMP3, SCD, SDAD1, SDCBP, SDF4, SEC13, SEC16A, SEC22B, SEC61A1, SEC61B, SEC61G, SEMA3B, SERBP1, SF3A3, SF3B1, SF3B2, SF3B3, SF3B5, SFPQ, SFXN3, SKIC2, SKIC3, SKIC8, SKP1, SLC16A1, SLC16A3, SLC1A5, SLC25A1, SLC25A11, SLC25A12, SLC25A13, SLC25A17, SLC25A19, SLC25A22, SLC25A3, SLC25A4, SLC25A5, SLC25A6, SLC35B2, SLC35E1, SLC35F6, SLC39A7, SLC3A2, SLC43A3, SLC7A5, SLTM, SLX9, SMARCA5, SMARCC2, SND1, SNRNP200, SNRNP70, SNRPA, SNRPA1, SNRPB2, SNRPD1, SNRPD2, SNRPD3, SNRPE, SNRPF, SNU13, SOAT1, SON, SPATS2, SPATS2L, SPECC1, SPNS1, SPOUT1, SPTAN1, SPTBN1, SPTBN2, SPTY2D1, SQSTM1, SRP14, SRP19, SRP54, SRP68, SRP72, SRPK1, SRPK2, SRRM1, SRRM2, SRRT, SRSF1, SRSF3, SRSF4, SRSF5, SRSF6, SRSF7, SRSF9, SSB, SSR1, SSR3, SSR4, SSRP1, STAU1, STAU2, STOM, STOML2, STON2, STT3A, SUGP2, SUPT16H, SUPT6H, SURF2, SURF4, SURF6, SUZ12, SVIL, SYNCRIP, TAF15, TARBP2, TBL2, TBL3, TCOF1, TCP1, TECR, TEX10, TFAM, TFB1M, TFB2M, TFRC, THAP11, THOC2, THOC6, THRAP3, TIMM50, TIMP1, TM9SF2, TM9SF3, TMA16, TMCO1, TMED9, TMEM165, TMEM33, TMEM43, TMEM70, TMEM87A, TMOD3, TMPO, TNRC6A, TNRC6B, TOE1, TOP1, TOP2A, TOP2B, TOX4, TPM1, TPM4, TRA2A, TRA2B, TRAM1, TRIM26, TRIM28, TRIM29, TRIP13, TRIP4, TRMT10C, TRMT1L, TSLIG3A, TSPO, TSR1, TUBA1B, TUBA1C, TUBA4A, TUBB, TUBB3, TUBB4A, TUBB4B, TUBB6, TUBB8, TUFM, TWF1, TXN, U2AF1, U2AF2, UACA, UBAP2L, UBE2G2, UBTF, UPF1, USP10, USP36, USP7, UTP14A, UTP15, UTP18, UTP20, UTP23, UTP3, VAPA, VAPB, VCP, VDAC1, VDAC2, VDAC3, VIM, VKORC1L1, WDR12, WDR18, WDR3, WDR36, WDR5, WDR77, WDR82, WLS, XIAP, XPC, XPO1, XPOT, XPR1, XRCC5, XRN2, YBX1, YBX3, YES1, YIPF5, YTHDC1, YTHDC2, YTHDF2, YWHAE, YWHAG, YWHAQ, ZC3H4, ZC3HAV1, ZCCHC17, ZCCHC3, ZFR, ZNF326, ZNF593, ZNF598, ZNF622, ZNF638, ZNF668

Column: abc8590_Table_S7.xlsx-TMEM223-Unnamed_1
Caption: Table S7
Genes (1207): AAR2, AATF, ABCD3, ABCE1, ABCF1, ABCF2, ACACA, ACACB, ACIN1, ACTB, ACTG1, ACTL6A, ACTN1, ACTN4, ACTR10, ACTR1A, ACTR1B, ACTR2, ACTR3, ACTR8, ADAR, ADARB1, ADARB2, ADD1, AGO2, AHCTF1, AHNAK, AIMP1, AIMP2, AKAP8, AKAP8L, ALDH18A1, ALYREF, ANKHD1, ANKRD17, ANKRD28, ANKRD52, AP2A1, AP2B1, AP2M1, AP2S1, APOBEC3B, APOBEC3C, AQR, ARCN1, ARID2, ARMC8, ARPC1B, ARPC2, ARPC3, ARPC5L, ASCC1, ASCC2, ASCC3, ASPH, ATP2A2, ATP5F1A, ATP5F1B, ATP5F1C, ATRX, ATXN2L, AUP1, BAG1, BAG2, BAG3, BANF1, BASP1, BAZ1A, BAZ1B, BAZ2A, BBX, BCAS2, BCCIP, BCLAF1, BIRC2, BIRC3, BIRC6, BLMH, BOP1, BRD7, BRD9, BRIX1, BST2, BTF3, BUD31, BYSL, C11orf98, C18orf21, C19orf53, C1QBP, C1orf35, C9orf85, CAD, CALU, CANX, CAPRIN1, CAPZA1, CAPZA2, CAPZB, CAV1, CAVIN1, CBX3, CBX5, CBX8, CCDC124, CCDC137, CCDC47, CCDC59, CCDC86, CCNT1, CCT2, CCT3, CCT4, CCT5, CCT6A, CCT7, CCT8, CD2BP2, CD44, CD55, CD58, CD59, CDC40, CDC45, CDC5L, CDC73, CDK9, CDKN2A, CEBPZ, CEPT1, CERS2, CETN2, CFL1, CFL2, CHCHD1, CHCHD3, CHD1, CHD3, CHD4, CHERP, CHLSN, CHTOP, CIAO1, CIAO2B, CKAP4, CLINT1, CLPTM1L, CLTA, CLTB, CLTC, CMAS, COIL, COPA, COPB1, COPB2, COPE, COPG1, COPZ1, CORO1C, COX4I1, COX6B1, CPM, CPS1, CPSF1, CPSF2, CPSF4, CPT1A, CRKL, CRNKL1, CSE1L, CTCF, CTR9, CTSB, CTSC, CUL4A, CUL7, CUL9, CWC15, CYB5R3, CYC1, DAP, DAP3, DARS1, DBN1, DCAF1, DCAF7, DCP1A, DCP2, DCTN2, DCTN3, DCTN4, DCTN5, DCTN6, DDB1, DDB2, DDOST, DDRGK1, DDX1, DDX10, DDX17, DDX18, DDX20, DDX21, DDX23, DDX24, DDX27, DDX28, DDX31, DDX41, DDX5, DDX50, DDX54, DDX55, DDX56, DDX6, DDX60L, DHCR24, DHCR7, DHPS, DHX15, DHX29, DHX30, DHX36, DHX37, DHX57, DHX9, DIMT1, DKC1, DLAT, DLST, DNAJA1, DNAJA2, DNAJA3, DNAJB11, DNAJC10, DNAJC21, DNAJC9, DNASE1L1, DPM1, DPY30, DSG1, DSG2, DSP, DST, DUSP12, DYNC1I2, DYNLRB1, DYNLT1, DYNLT3, EAPP, EBNA1BP2, EBP, ECD, EDC3, EDC4, EDF1, EED, EEF1G, EEF2, EFTUD2, EIF1AD, EIF2B1, EIF2B5, EIF2D, EIF2S1, EIF2S2, EIF3A, EIF3B, EIF3D, EIF3E, EIF3F, EIF3G, EIF3H, EIF3I, EIF3J, EIF3K, EIF3L, EIF3M, EIF4A1, EIF4A2, EIF4A3, EIF4E, EIF4E2, EIF4G1, EIF4G2, EIF5, EIF6, ELAVL1, ELOB, ELOC, ELOVL1, ELP1, ELP2, ELP3, EMD, ENDOD1, EPB41L5, EPRS1, ERAL1, ERGIC1, ERH, ERI1, ERLIN1, ERLIN2, EWSR1, EXOSC1, EXOSC10, EXOSC2, EXOSC3, EXTL2, EZH2, FAM120A, FAR1, FASN, FASTKD2, FAU, FBL, FBXL6, FCF1, FHL2, FIP1L1, FLII, FLNA, FLNB, FLOT1, FLOT2, FMR1, FNDC3A, FOCAD, FOLR1, FRYL, FTH1, FTSJ3, FUS, FXR1, FXR2, FYN, G3BP1, G3BP2, GALNT2, GAPDH, GAR1, GATAD2A, GATAD2B, GCN1, GID8, GIGYF2, GINS2, GINS3, GLB1, GLE1, GLYR1, GNAI1, GNAI2, GNAI3, GNAS, GNB1, GNB2, GNB4, GNG12, GNL2, GNL3, GNL3L, GPATCH4, GPATCH8, GPN1, GPN3, GRWD1, GTF3A, GTF3C1, GTF3C2, GTF3C3, GTF3C4, GTF3C5, GTPBP10, GTPBP4, GZF1, H1-0, H1-10, H1-2, H1-5, H2AC21, H3-7, H3C1, H3C15, H4C1, HACD3, HDAC1, HDAC2, HDAC3, HDLBP, HEATR3, HECTD3, HELZ, HERC2, HERC5, HLTF, HMG20A, HNRNPA0, HNRNPA2B1, HNRNPA3, HNRNPAB, HNRNPC, HNRNPD, HNRNPDL, HNRNPF, HNRNPH1, HNRNPH2, HNRNPH3, HNRNPK, HNRNPL, HNRNPM, HNRNPR, HNRNPU, HNRNPUL1, HP1BP3, HSD17B10, HSP90AA1, HSP90AB1, HSP90B1, HSPA5, HSPA8, HSPA9, HSPB1, HSPBAP1, HSPD1, IARS1, IFRD1, IFRD2, IGF2BP1, IGF2BP2, IGF2BP3, IGHMBP2, IK, ILF2, ILF3, IMMT, IMP3, IMP4, IMPDH1, IMPDH2, INF2, INO80, IPO5, ISG20L2, ISY1, ITPR1, ITPR3, ITPRID2, IWS1, JUP, KARS1, KCMF1, KHDRBS1, KIDINS220, KNOP1, KPNA2, KPNA3, KPNA4, KPNB1, KPRP, KRI1, KRR1, KRT18, KRT2, KTN1, LACTB, LAMTOR1, LARP1, LARP4, LARP4B, LARP7, LARS1, LAS1L, LDHA, LDHB, LEO1, LGALS1, LIG3, LIMA1, LIMCH1, LLPH, LMAN1, LMNA, LMNB1, LMO7, LRRC59, LRRFIP1, LRRFIP2, LSG1, LSM12, LSM2, LSM4, LTN1, LTV1, LUC7L, LUC7L2, LY6K, LYAR, LYN, MACROH2A1, MAGOHB, MAGT1, MAP3K20, MAP7, MAP7D1, MATR3, MBD2, MBD3, MCAT, MCCC1, MCCC2, MCM2, MCM3, MCM4, MCM5, MCM6, MCM7, MCU, MEPCE, METTL17, MFAP1, MGST3, MISP, MKI67, MLF2, MMS19, MOV10, MPDU1, MPHOSPH10, MPRIP, MRPL1, MRPL11, MRPL14, MRPL15, MRPL17, MRPL18, MRPL19, MRPL21, MRPL22, MRPL23, MRPL24, MRPL27, MRPL28, MRPL3, MRPL38, MRPL39, MRPL4, MRPL41, MRPL44, MRPL45, MRPL47, MRPL48, MRPL49, MRPL50, MRPL51, MRPL53, MRPL58, MRPL9, MRPS10, MRPS11, MRPS12, MRPS14, MRPS15, MRPS16, MRPS18B, MRPS18C, MRPS2, MRPS21, MRPS22, MRPS23, MRPS24, MRPS25, MRPS26, MRPS27, MRPS28, MRPS31, MRPS33, MRPS34, MRPS35, MRPS5, MRPS6, MRPS7, MRPS9, MRTO4, MSH2, MSH6, MSI2, MT-CO2, MTA1, MTA2, MTA3, MTDH, MTERF3, MTREX, MTX2, MUS81, MVP, MYADM, MYBBP1A, MYCBP2, MYH10, MYH14, MYH9, MYL6, MYO18A, MYO1B, MYO1C, MYO1E, MYO5A, MYO5C, MYO6, NAA40, NACA, NAP1L1, NAP1L4, NAT10, NCBP1, NCBP2, NCBP3, NCLN, NCOA5, NCOR1, NCOR2, NDUFA9, NEMF, NEURL4, NEXN, NFRKB, NGDN, NGRN, NHP2, NIFK, NIP7, NIPSNAP1, NKRF, NMD3, NMNAT1, NOA1, NOB1, NOC2L, NOC3L, NOL12, NOL6, NOL9, NOMO2, NONO, NOP10, NOP16, NOP2, NOP53, NOP56, NOP58, NPM1, NPM3, NSA2, NSUN2, NT5E, NUCLEOLIN, NUFIP2, NUMA1, NUP107, NUP133, NUP155, NUP160, NUP188, NUP214, NUP37, NUP43, NUP62, NUP85, NUP88, NUP93, NUP98, NUSAP1, NVL, NXN, OASL, OGDH, OXA1L, P4HB, PA2G4, PABPC4, PABPN1, PACSIN3, PAF1, PAK1IP1, PARP1, PARP2, PARP4, PATZ1, PBRM1, PC, PCBP1, PCBP2, PCCA, PCCB, PCMT1, PDCD11, PDCD4, PDHB, PDHX, PELP1, PES1, PFKL, PFKP, PGAM5, PHB1, PHB2, PHF14, PHF5A, PHGDH, PKM, PLEC, PLIN4, PLRG1, PLS3, PNN, PNO1, POLDIP3, POLR1E, POLR2A, POLR2B, POLR2C, POLR2D, POLR2E, POLR2G, POLR2H, POLR2I, POLR2K, POLR2L, POLRMT, POP1, POP4, POP7, PPHLN1, PPIA, PPIH, PPP1CA, PPP1R10, PPP1R12A, PPP1R9A, PPP2R1A, PPP2R3A, PPP6C, PRDX1, PRKDC, PRKRA, PRMT1, PRMT5, PRP4K, PRPF19, PRPF3, PRPF31, PRPF38A, PRPF4, PRPF40A, PRPF6, PRPF8, PRRC2A, PRRC2B, PRRC2C, PRSS21, PRSS56, PSMA2, PSMA4, PSMA5, PSMC1, PSMC2, PSMC3, PSMC4, PSMC5, PSMD1, PSMD11, PSMD13, PSMD2, PTBP1, PTBP3, PTCD3, PTDSS1, PUF60, PUM1, PUM3, PWP1, PWWP2A, QPCTL, R3HDM4, RAB3GAP2, RACK1, RAE1, RAI14, RALY, RAN, RANBP10, RANBP9, RARS1, RBBP4, RBBP7, RBM14, RBM19, RBM28, RBM34, RBM39, RBM42, RBM7, RBM8A, RBMS1, RBMX, RBMXL1, RCC1L, RCN1, RCN2, REXO4, RFC1, RFC2, RFC3, RFC4, RFC5, RHOF, RIOK1, RIOK2, RIOK3, RIOX1, RMND5A, RMP64, RNF123, RNF5, RNPS1, RPAP2, RPF2, RPL10, RPL10A, RPL11, RPL12, RPL13, RPL14, RPL15, RPL18, RPL18A, RPL19, RPL21, RPL22, RPL22L1, RPL23, RPL23A, RPL24, RPL26, RPL26L1, RPL27, RPL27A, RPL28, RPL29, RPL3, RPL30, RPL31, RPL32, RPL34, RPL35, RPL35A, RPL36, RPL36AL, RPL37, RPL37A, RPL38, RPL3L, RPL4, RPL5, RPL6, RPL7, RPL7A, RPL7L1, RPL8, RPL9, RPLP1, RPLP2, RPN1, RPN2, RPP14, RPP25, RPP30, RPP38, RPP40, RPRD1B, RPRD2, RPS11, RPS12, RPS13, RPS14, RPS15, RPS15A, RPS16, RPS17, RPS18, RPS19, RPS2, RPS20, RPS21, RPS23, RPS24, RPS25, RPS27, RPS27A, RPS27L, RPS28, RPS29, RPS3, RPS3A, RPS4X, RPS5, RPS6, RPS7, RPS8, RPS9, RPSA, RPUSD3, RPUSD4, RRBP1, RRP12, RRP15, RRP1B, RRP7A, RRP8, RRS1, RSBN1, RSBN1L, RSF1, RSL1D1, RSL24D1, RSPRY1, RTCB, RTRAF, RUVBL1, RUVBL2, S100A10, SAFB, SAFB2, SAMM50, SAP18, SART1, SART3, SCAF1, SDAD1, SDCBP, SDF4, SEC13, SEC16A, SEC22B, SEC61A1, SEC61B, SEC61G, SEH1L, SERBP1, SF3A1, SF3A2, SF3A3, SF3B1, SF3B2, SF3B3, SF3B4, SF3B5, SF3B6, SFPQ, SIRT3, SKIC2, SKIC3, SKIC8, SKP1, SLC16A1, SLC16A3, SLC1A5, SLC25A1, SLC25A10, SLC25A11, SLC25A12, SLC25A13, SLC25A17, SLC25A19, SLC25A22, SLC25A3, SLC25A4, SLC25A5, SLC25A6, SLC35E1, SLC3A2, SLC43A3, SLC7A5, SLTM, SLX9, SMARCA4, SMARCA5, SMARCB1, SMARCC1, SMARCC2, SMARCE1, SMU1, SND1, SNRNP200, SNRNP40, SNRNP70, SNRPA1, SNRPB2, SNRPD1, SNRPD2, SNRPD3, SNRPE, SNRPF, SNU13, SNW1, SNX33, SOAT1, SON, SPATS2, SPATS2L, SPECC1, SPOUT1, SPRYD3, SPTAN1, SPTBN1, SPTBN2, SPTY2D1, SQSTM1, SRP14, SRP19, SRP54, SRP68, SRP72, SRP9, SRPK1, SRPK2, SRRM1, SRRM2, SRRT, SRSF1, SRSF2, SRSF3, SRSF4, SRSF5, SRSF6, SRSF7, SRSF9, SSB, SSBP1, SSR1, SSR3, SSR4, SSRP1, STAU1, STAU2, STK26, STOM, STOML2, STRBP, STRN3, SUGP2, SUPT16H, SUPT5H, SUPT6H, SURF2, SURF4, SURF6, SUZ12, SVIL, SYF2, SYNCRIP, TAF15, TARBP2, TBL1XR1, TBL2, TCF20, TCF25, TCOF1, TCP1, TECR, TEX10, TFAM, TFB1M, TFB2M, TFG, TFRC, THOC2, THOC6, THRAP3, TM9SF3, TMA16, TMCO1, TMED9, TMEM165, TMEM33, TMEM70, TMOD3, TMPO, TNRC6A, TNRC6B, TOE1, TONSL, TOP1, TOP2A, TOP2B, TOX4, TPM1, TPM4, TRA2A, TRA2B, TRAF2, TRAM1, TRIM26, TRIM27, TRIM28, TRIP12, TRIP13, TRIP4, TRMT10C, TRMT112, TRMT1L, TRMT2A, TRUB2, TSLIG3A, TSR1, TUBA1B, TUBA1C, TUBA4A, TUBB, TUBB3, TUBB4A, TUBB4B, TUBB6, TUBB8, TUFM, TWF1, TXN, TXNL4A, U2AF1, U2AF2, U2SURP, UBAC1, UBAP2L, UBE2G2, UBR3, UBR4, UBR5, UBTF, UFL1, UPF1, USP10, USP16, USP39, USP7, USP9X, UTP14A, UTP20, UTP23, UTP3, VAPA, VAPB, VCP, VDAC1, VDAC2, VDAC3, VIM, WBP11, WBP4, WDR12, WDR18, WDR26, WDR3, WDR36, WDR77, WDR82, WRN, XAB2, XIAP, XPC, XPO1, XPOT, XRCC1, XRCC5, XRCC6, XRN2, YARS2, YBX1, YBX3, YES1, YIPF5, YTHDC1, YTHDC2, YTHDF2, YWHAB, YWHAE, YWHAG, YY1AP1, ZBTB11, ZC3H18, ZC3H4, ZC3HAV1, ZCCHC17, ZCCHC4, ZFC3H1, ZFR, ZMAT2, ZNF326, ZNF593, ZNF622, ZNF638, ZNF668, ZNHIT6, ZNRD2, ZZEF1
